Gene lists read by software from the paper's tables and supplementary files (Rummagene). Names were converted to human gene symbols, whatever the organism studied; row order is not kept.

Genes (89): ABL1 ACTB AIFM1 AKT1 APAF1 B2M BAD BAG1 BAG3 BAK1 BAX BCL10 BCL2 BCL2A1 BCL2L1 BCL2L10 BCL2L11 BCL2L2 BFAR BID BIK BIRC2 BIRC3 BIRC5 BIRC6 BNIP2 BNIP3 BNIP3L BRAF CASP1 CASP10 CASP14 CASP2 CASP3 CASP4 CASP5 CASP6 CASP7 CASP8 CASP9 CD27 CD40 CD40LG CD70 CFLAR CIDEA CIDEB CRADD CYCS DAPK1 DFFA DIABLO FADD FAS FASLG GADD45A GAPDH HPRT1 HRK IGF1R IL10 LTA LTBR MCL1 NAIP NFKB1 NOD1 NOL3 PYCARD RIPK2 RPLP0 TNF TNFRSF10A TNFRSF10B TNFRSF11B TNFRSF1A TNFRSF1B TNFRSF21 TNFRSF25 TNFRSF9 TNFSF10 TNFSF8 TP53 TP53BP2 TP73 TRADD TRAF2 TRAF3 XIAP
Column: 41419_2020_2687_MOESM7_ESM.docx-0-3
Caption: HUVEC exposed to UF or DF using an orbital shaker for 72 h (Table **S1**)  Supplementary Table S1

Paper: PMC7326989
